Gene lists read by software from the paper's tables and supplementary files (Rummagene). Names were converted to human gene symbols, whatever the organism studied; row order is not kept.

Genes (314): OLR1, IL1B, IL9, HLA-G, BCL2L1, CCL21, PDCD1LG2, CCR5, IL2RA, YWHAE, TNFRSF9, SERPINF2, C4B, RASSF5, KLRC1, NXF1, IL11, NFKBIA, HLA-B, F2, FAS, ATP6V1G2, PLAUR, C5AR1, HLA-DMB, CXCL13, HLA-A, CCL4, PF4, IL20, TIMP1, IL12RB2, HSPA1L, KRAS, LAMC2, FGF2, IRAK1, HSPA6, NGF, ACTB, TYK2, PRL, CLEC7A, FGA, CCL11, TNF, XCR1, TRAF5, MASP2, CX3CL1, NCR3, ITGB2, CCL4L1, SELP, F5, IL23R, MMP2, SIRT1, IRF5, SERPINA1, TNFAIP3, PSMD7, HSPB1, C3AR1, CYCS, TNFSF13B, PECAM1, IL22RA2, MAPK3, CPB2, KIR2DL3, ANGPT1, CTLA4, TLR5, TUBA1C, NFKB1, PDCD1, IL33, SMAD2, IL6R, TLR6, AIM2, KLRD1, C3, TNFSF4, TNFSF13, IL4, CSF3, TIRAP, CXCL10, KIR2DL4, PSTPIP1, PROS1, IL13, TNFRSF17, CD44, TLR9, NLRP1, ROCK1, IFNAR2, VWF, TSLP, CEBPB, FOXO1, CXCL11, IL17A, CIITA, IL15RA, SERPINE1, TP53, CD8A, CD59, CXCL16, PLAT, CCR7, STAT4, CAT, CFB, IL23A, IL24, MRC1, LEP, ITGA2, IL19, SELPLG, NOD1, CCR8, IL12A, MBL2, IL6ST, LAMP1, HLA-E, SRSF6, TLR8, IL1R1, NOD2, VEGFA, CR2, FCGR2A, FCGR1A, HLA-C, TAP1, SOCS3, TLR2, MAP2K6, CCL5, CD80, CXCR1, IL12RB1, MEFV, IL18, F8, ITGAM, IKBKG, LTA, TNFRSF1B, BTK, TNFSF12, KLRK1, TNFRSF10A, CDKN2D, TXK, SOD2, SELE, TGFB1, TEC, SELL, CXCL5, IL2RB, MAPKAPK2, NOS1, IFNAR1, SPP1, HLA-DQA1, ATG5, IL18R1, TNFRSF1A, SERPINC1, CISH, VCAM1, IFNA13, PIAS1, IL1R2, IL2, IL4R, KIR2DL1, IL5, MMP9, MAP2K3, TNFSF9, IL12B, CXCL9, FCGR3B, HLA-F, ROCK2, FCAR, C5, CD4, CD79A, CXCL8, GZMB, TLR7, CXCR3, STMN1, CD209, EGF, NTRK1, C4BPB, HSP90AA1, CSF1, HSPA4, STAT1, KLRC2, CCL2, EDN1, FLNA, CXCL1, CASP9, NLRP3, HLA-DRB1, SOCS1, MPO, PROC, JAK2, MAPK1, DUSP2, IRAK4, CCL3, CD55, F10, TLR1, ENO1, IL6, CFLAR, PTGS2, IFNB1, CCL13, ADA, IL3, IL10, CCR1, TLR3, CASP3, KIR3DL1, JAK1, IFNA2, BCL2, HLA-DMA, CD86, HMOX1, TGFBR1, PYCARD, CD14, VEGFB, CD28, IL18RAP, F9, CD274, C1S, ITGAV, MMP3, AKT1, HLA-DQB1, IFNA1, ITGAL, FASLG, CCL20, TLR4, FLT1, STAT3, CASP1, ITGA4, CR1, TNFRSF13C, CD40, KLRC4, THBD, VTN, ITGB3, IL21, CD46, MAP3K7, C4A, IFNL2, HLA-DPB1, CXCR2, CXCL12, EIF2AK2, HLA-DOB, ICAM1, KIR3DL2, C4BPA, CYBA, IL15, NOS2, CXCL6, FLNB, IFNG, CALR, CD40LG, CSF2, IL22, PRKCQ, IL26, NOS3, CX3CR1, CASP8, CDH5, TAP2, FCGR3A, CCR3, IL1A, CCR4, TF
Column: medi-102-e33486-s004.txt--Unnamed_5

Genes (727): TNIP1, KIR3DS1, PTPN22, IL9, GHRL, HSPA4, HSPA6, TF, CCL21, CD209, KIR3DL1, NCR3, CAST, BLK, LRPPRC, DEFB4A, TP53, VWF, KIR2DS4, TBC1D9, CYBB, USO1, FCGR3B, SLC35A1, TMEM233, ZEB2, CD4, NOS1, MPO, UTS2, ANGPT1, CXCR3, FCAR, ITGAV, ELANE, MMP2, KIDINS220, IRAK4, TNFSF12, IRF5, TRIM31, DUSP2, CSF1, POMC, ENHO, CCR8, HSF2, ATP4A, PDCD4, IL24, KRT16, FBXL2, EBNA1BP2, KIR2DL3, SEMA6A, QPCT, CRP, ICOSLG, ILDR1, ADA2, CCL20, CASP14, CSMD1, LGALS3BP, ANP32B, UBASH3B, CNTN5, PDCD1LG2, GADL1, CXCR2, CXCL1, DEFA3, CR1, PROC, STMN1, KIR3DL3, MAP3K7, CRYAB, LRG1, PLAUR, IL23A, CDKN2A, CCN2, CCDC180, NDUFB2, SELE, TLR2, GLI2, CD46, IKBKG, SFTA2, FOXO1, EGF, NLRP3, KIR3DL2, TNFRSF13C, IL6, SERPINE1, MNAT1, IRF8, TRG, IL4, IL2RB, HAVCR2, F9, ITGA4, ARMH1, DAOA, KIR2DS1, CCL18, HSPD1, TLR9, GIMAP2, TNF, GNE, KIR2DS3, MAP2K6, KIR2DS5, FXYD5, IAPP, ORM1, LAMC2, MIF, ABCB1, TLR8, DEFA1, SOD1, RETN, STAT1, NAALADL2, ISX, TRAF3IP2, IVL, RASSF5, ANXA2, HAVCR1, SWAP70, MR1, CP, KLRC4-KLRK1, REG1A, STAT4, ADIPOQ, LCN2, ABCB5, ESD, GP2, RNF39, ITGAM, MBL2, PIEZO1, ITGB3, P2RX7, FOXP3, ITGAX, CCL4L1, ORM2, EIF2AK2, PROCR, CSN2, VTN, POU2F3, MAPKAPK2, OLR1, TFCP2L1, PLA2G7, PROZ, PSORS1C2, BCL2, MCF2L2, FNDC5, CD14, SLC22A4, PROS1, ARSA, CD44, TAP1, IL1B, ADA, VDR, IL5, DEFB104B, ACLY, IL17D, CXCL9, KLRC2, G3BP1, HLA-C, SEC14L2, KRT20, ASB1, CXCL5, PTX3, TLR10, PRSS21, IFNAR2, JAK1, NOS3, SOCS3, TBX21, SELENBP1, GSTM1, WNT3, MTCH1, IL33, IL21, PIAS1, TLR7, SERPINA1, IL12RB2, VEGFB, IL22, IL13, IL2, ALB, PON1, SRSF6, ETS1, ATG10, SEMA3D, TRIM63, AICDA, IL2RA, ACE, HLA-DQA1, ARMC9, SPP1, NXF1, HSPA14, CSF2, HMGB1, CCL11, SOD2, TNFSF4, ENO1, CXCL8, TEC, MKI67, ROCK1, TGFB1, C5, IL6R, KRT15, IL3, C5AR1, LIG4, CEBPD, BPI, TP63, CYCS, WDR1, PADI1, FOXP1, INTS4, CDCA5, IFNA1, ASXL1, CD83, CXCL13, IFI16, LRP2, ACTB, GATA3, NTRK1, KRT14, ITGB2, LPA, PLAT, BTLA, YWHAE, LAMP1, LTF, F5, STIP1, TYK2, GATM, IL1RAPL2, CORT, HFE, AXL, SIK2, TPI1, CASP1, UACA, CACTIN, FGA, ERAP1, AHR, RORC, ZNF804A, SOD3, TNFSF12-TNFSF13, C4A, CDK5R1, POTEF, PDCD1, AIF1, S100A8, CISH, CYP27B1, MMP3, MUC21, PADI4, PTGS1, MMP12, KIR2DL2, CCL3, FCGR2A, CEBPB, CCL2, NOD2, MMP9, TGIF1, IFNL2, SUMO4, IL26, ATF3, NAT2, MMP1, IFNA2, IL27, CD59, LGALS3, CCR7, TCF19, HLA-F, AIM2, CPLX1, CCL4, IFNG, MMP11, GIMAP4, CXCL12, PINK1, CTDP1, ACP1, TTF2, NEIL1, HAMP, TSLP, PLA2G2A, HLA-B, XCR1, MICB, IL18RAP, ERAP2, XPR1, NGF, CASP8, FLNB, TNFSF9, CCL4L2, CCR6, ZFP57, CLEC7A, CALR, TEP1, HSPA1L, LZTFL1, CD86, IL22RA2, IL23R, CLEC12A, IL17F, ANKRD20A1, LYZ, PYCARD, JARID2, HMOX1, DEFA1B, HLA-A, ACSBG1, CDH5, CCL13, HBB, NELFCD, LBR, C6orf15, HSP90AA1, CCHCR1, CPVL, FCGR3A, HSPG2, TIMP2, ETFB, KLRC1, CXCL11, THBD, CCR4, APOB, FCN2, F10, IL4R, C4B, KLRD1, WDFY4, SELPLG, IL19, GCHFR, RBP3, ARHGEF2, ADAMTS9, CCL5, HLA-DQB1, YIPF7, HTR2C, IL38, FYCO1, MS4A1, DDR1, CD79A, ADO, VEGFA, APOH, CCRL2, CX3CR1, CKB, APOE, FCRL3, ITLN1, ITGA2, ENG, PRL, HSPB1, RYBP, CFB, KLRK1, MICA, EDN1, MRC1, STIM1, PLA2G1B, RNASE3, MAPK1, CIITA, KIR2DS2, HOXA1, CALCA, HNRNPA2B1, IL1R2, PHTF2, DYNLT1, CD40, GLB1, KLRC4, SAG, MDC1, IFNB1, CD163, TIMELESS, PSG1, UBE2QL1, EREG, LEP, FGF2, TRIM21, BLTP1, PPP1R10, VIP, CDK20, CTLA4, TOR2A, IFNAR1, SERPINC1, BACH2, ACKR1, GPI, LACC1, FAS, DISC1, C1S, ITGAL, TNFRSF1B, RABEP1, TNFRSF9, IL1RN, PECAM1, TLR1, FLNA, ANXA5, FCGR1A, IRF1, MEFV, NLRP1, GZMB, CAMP, SULT1A3, RBM45, BTK, VCAM1, CD6, CPQ, SAA1, DHCR7, IL12B, NOTCH1, NOD1, FASLG, DICER1, ATP12A, TLR4, SNX18, TG, PRTN3, PRKCQ, REL, TNFSF13, PTPN2, CDSN, SMAD2, C3AR1, CFLAR, TYMS, IL11, MVK, ADM, GAL3ST1, WWTR1, PDGFRL, UPK3B, IFNA13, ICAM1, TNFSF13B, TUBA1C, SCAF11, ADARB1, HLA-E, HAND1, ANXA1, CD40LG, PAFAH1B1, MASP2, IER3, F8, HLA-DRB1, CYP2C19, NFKBIA, CR2, TNFRSF17, UBP1, LTA, MCTP2, AVP, S100A9, PLA2G6, PF4, RUNX1, RPSA, SPG7, CXCL10, MAPK3, HLA-DOB, HNRNPA1, MAP2K3, WWC1, MIB1, IL18, GEM, CDKN2D, KIR2DL1, SERPINA3, IL37, CYP2B6, ROCK2, IL15RA, IL12RB1, IRAK1, PANX1, MRAP, TGFBR1, DEFB1, SLC6A4, CLASP2, JAK2, IL18R1, HLA-DMB, IL12A, CD274, P4HB, IL20, SCHIP1, TREM1, TRIM39-RPP21, AKT1, XDH, UBAC2, KSR2, IL1R1, TNFRSF10A, NDEL1, TIRAP, NOS2, MCCD1, TLR3, CAT, KIR2DL5A, GLI3, C1GALT1, SERPINB1, CYP1A1, NAMPT, HLA-DPB1, SERPINF2, SIRT1, TRIM26, TGM2, SELP, CX3CL1, FLT1, SOCS1, MOG, CSF3, CLEC16A, NSMCE2, CCR5, LANCL1, PPIG, CTSG, LIMK2, GSTT1, GPM6A, IL15, SOAT1, VKORC1, IL17B, TGFBR3, CCR1, CYP24A1, IL32, NRG1, TRD, RABEPK, CYBA, C4BPA, IL17A, TLR5, CCR3, KLRC3, TNFRSF1A, CAPS, NFKB1, SLC22A5, CD80, C3, DEFB104A, IL1A, IL6ST, PAPPA, ITPKC, CYP2C9, CXCL16, AMH, SELL, CD8A, CPB2, BCL2L1, GSTP1, CASP9, IL10, MCAM, PSTPIP1, HLA-G, DEFB4B, ARHGEF5, TLR6, TBX20, NCOA5, ARR3, PSMB8, TET2, ATG5, GRIA2, CCDC42, F2, JRKL, PSORS1C1, CD58, GAS6, NHERF2, GEMIN2, H2AX, KRAS, CASZ1, PDIA2, TRIM39, CD28, STAT3, AREG, CXCL6, CASP3, HLA-DMA, PRPF40A, CLEC4D, PTGS2, PRAP1, NFKBIL1, VARS2, NEFM, SF3B1, MTHFR, UBD, PEPD, RXRB, SLC11A1, ATP6V1G2, CD55, SAT1, APOA1, CXCR1, CDHR3, CA4, KTN1, POU5F1, TXK, SLC25A1, C4BPB, TAP2, CD69, TNFAIP3, TRAF5, FUT2, SH2D1A, ESR1, PSMD7, KIR2DL4, C1orf141, TIMP1
Column: medi-102-e33486-s002.txt--Genecard; medi-102-e33486-s002.txt--Genes

Genes (536): HLA-B, HAMP, THBD, MICB, VKORC1, PTGS2, TG, TYK2, CORT, CLASP2, CD69, CYP2C19, SERPINF2, DEFB104A, MAPKAPK2, TLR4, CD163, TGFB1, CISH, EGF, IL17A, ETFB, GSTP1, CALCA, C5, ACTB, IL2, PINK1, TNFSF13B, STAT3, HBB, F5, IL18RAP, CCR3, CD46, MTHFR, KRT16, SIRT1, CD274, TAP1, IL1A, FASLG, IL20, IL21, RPSA, IL6ST, CD4, CPB2, VEGFA, DEFB104B, AXL, PTGS1, TXK, CXCL6, HNRNPA1, DEFA3, MPO, CLEC7A, TNFSF4, MAP3K7, IL22, CD40, IL6, CXCL12, EDN1, NDEL1, CASP3, GPI, FLNB, KLRC4, PDIA2, ITGAX, CYP2B6, CIITA, CD80, TAP2, KRT14, HLA-DPB1, SERPINA1, CD55, NOD2, SERPINC1, NOS3, IL1R2, KRT20, CYBB, ASXL1, MRC1, TSLP, POMC, SOD2, C4BPA, SNX18, KIR2DL1, P4HB, IRAK1, TP53, XCR1, CXCL11, USO1, MIF, TLR7, CXCR3, MRAP, FGA, LCN2, FGF2, KLRD1, IAPP, TNIP1, PRTN3, APOB, IFNA13, CCL11, SMAD2, CCL21, CCR8, HMGB1, NRG1, MICA, ICAM1, CASP9, LGALS3, CCR7, PANX1, FCGR3A, TBX21, IL1RN, PLA2G7, ITGAL, TRAF5, IL12RB2, CCL4, IL6R, NOD1, EIF2AK2, IL33, CR1, PDCD1LG2, ORM2, PTPN2, S100A9, IFNB1, ATG5, TNFRSF1B, IL11, IL23R, HSPB1, PRPF40A, KLRC1, TNFSF13, HLA-F, HMOX1, F10, APOH, CRP, MASP2, PSMD7, CD40LG, HOXA1, PON1, CDCA5, WWTR1, KIR2DL4, F9, IFNAR2, CYBA, SF3B1, LRG1, IL5, ITGA2, CXCL5, CAT, LAMP1, BCL2, NOTCH1, FLT1, STIP1, TNFSF9, CD83, GLI2, IKBKG, PECAM1, ADIPOQ, TLR2, MAPK3, FCGR1A, TNFRSF13C, REL, CCRL2, ITGA4, TGFBR1, CCR4, BCL2L1, IER3, TNFSF12, IL37, IL26, C5AR1, CDK5R1, YWHAE, ENO1, GLB1, HFE, CP, SOD3, LYZ, CX3CR1, PYCARD, CTSG, NLRP3, NLRP1, PROC, FOXP3, TNFRSF17, CTDP1, IL2RB, BLK, ROCK2, FAS, CYCS, TEP1, HLA-A, IL13, CYP2C9, ETS1, TGFBR3, CD28, CSF3, IVL, S100A8, HSPA1L, RASSF5, CD59, KIDINS220, IRAK4, LRP2, MMP9, IL23A, CDSN, CCL20, HNRNPA2B1, FLNA, CDKN2D, SAA1, ARR3, NFKBIA, KIR3DL1, MMP2, VWF, IL15RA, JAK2, KLRK1, AHR, CD14, KLRC2, PDCD4, ADA2, ENG, TGM2, PLA2G6, CASP8, IL22RA2, IL12A, PRSS21, SOCS3, IRF5, MEFV, IL4R, VCAM1, ATG10, ANXA5, ARSA, CCN2, TNFRSF9, ADM, LAMC2, C1GALT1, KTN1, CD86, CD8A, CXCR1, HLA-DRB1, KRT15, PIAS1, CXCL9, VDR, IL18, IL32, STMN1, HTR2C, HSPG2, HLA-DOB, GP2, C3AR1, IL4, KRAS, MMP12, IL12B, HLA-DQA1, CCL5, CYP1A1, SELL, CCL2, MDC1, TP63, DEFB4B, CFB, SERPINE1, HSP90AA1, STAT1, PROS1, ANGPT1, ORM1, CDKN2A, LGALS3BP, MUC21, TNFRSF1A, LEP, IL3, PAFAH1B1, C4BPB, DYNLT1, DUSP2, TET2, PSTPIP1, CXCR2, IFNG, CCL13, ESR1, NELFCD, NXF1, CCL3, FCGR2A, FCGR3B, TRIM31, CCR1, PSG1, SPG7, TLR3, LTA, AREG, PRKCQ, IL18R1, HSPA14, ATP6V1G2, H2AX, C4B, MBL2, CFLAR, HLA-C, C4A, JAK1, TIMP1, OLR1, CD79A, MAP2K6, TNF, NTRK1, GATM, HSPA4, SLC11A1, P2RX7, CAMP, CXCL8, CASP1, CLEC12A, DEFA1, TRIM63, APOE, STAT4, QPCT, VEGFB, TIRAP, PLAT, VIP, FOXO1, DISC1, JARID2, MNAT1, AIM2, TGIF1, RETN, IL19, UBD, GAS6, CD44, APOA1, IFNAR1, DHCR7, LPA, PROCR, F8, TLR1, HSPD1, IL12RB1, TNFRSF10A, CCR5, BPI, TLR6, ROCK1, GHRL, ADA, CASP14, IL9, BTK, IL1R1, TRIM26, CLEC4D, KSR2, IL2RA, ITGB2, TEC, CTLA4, MAP2K3, RXRB, AKT1, HLA-DMB, RUNX1, KIR3DL2, MMP1, C1S, NAT2, CR2, ANXA1, CSF1, PDCD1, CXCL1, GZMB, NFKB1, CSF2, IL10, GLI3, CYP27B1, PTX3, HSF2, IFNL2, ANXA2, NGF, PPIG, RNASE3, HSPA6, LTF, CALR, LRPPRC, HAVCR1, SPP1, ABCB1, ADO, IL17F, GATA3, CD209, PTPN22, NCR3, SELE, NOS2, DEFB4A, ALB, ITGAV, CXCL10, IL24, ITGB3, GSTM1, TRIM39, ITGAM, CEBPB, RYBP, FCAR, ELANE, CAST, F2, EREG, IFNA1, MMP11, HLA-DMA, TLR5, HLA-DQB1, IL15, CCR6, CXCL13, SOCS1, PLA2G1B, CX3CL1, CDH5, SRSF6, DEFB1, IL27, SELP, IL1B, SOAT1, FCN2, SELPLG, ACKR1, CCL4L1, ACLY, IRF1, IFI16, PF4, TNFAIP3, TIMP2, MMP3, MAPK1, VTN, TPI1, PRL, CEBPD, POU5F1, TYMS, XDH, ASB1, KIR2DL3, NOS1, IFNA2, SOD1, SERPINB1, TLR8, TUBA1C, C3, CXCL16, TRIM21, PLAUR, UTS2, TF, RORC, GADL1, HLA-E, CYP24A1, PSMB8, HLA-G, TLR9, IRF8, LIMK2, MIB1, AVP, CNTN5, DEFA1B
Column: medi-102-e33486-s002.txt--Unnamed_17

Genes (59): F10, CDK2, PIK3CA, AOC3, PREP, IDO1, PDE5A, KMO, DRD5, CHRNG, CCKBR, AKR1B1, NOX4, TMIGD3, CREBBP, CAPN1, PGR, SLC5A2, KDM1A, ROS1, HRH2, CFTR, IMPDH1, CCNE1, WDR5, GRIN1, PIK3R1, GABRG2, FLT1, MDM2, NQO2, ADK, SCN3A, HTR1B, GRM2, GSK3B, ALPL, ITGA4, ITGB5, TOP1, CCR9, PDE4D, GRIN2B, CHRNB1, PLA2G2A, MAPKAPK2, CHRNB4, FBP1, MAP2, AKT3, AKR1B10, CDC7, PTPN2, MKNK1, BCAT2, HTR3A, PIK3CD, KDM5C, SPHK2
Column: medi-102-e33486-s001.txt--Unnamed_1

Genes (49): CYP2C19, MAP2, NRG1, TUBA1B, TUBB4A, PAX8, NTF3, TUBA3E, GLRA1, BRD4, TUBB6, GLRA2, TUBB4B, TUBB1, TUBA4A, CYP2C9, BDNF, JUN, ANPEP, CYP3A4, GFAP, CYP1A2, CYP2B6, CYP2D6, SRI, NFE2L2, ATAD5, SCD, AR, TUBB8, TUBB2B, SLC2A4, TUBA1C, RORC, TUBB2A, CXCL8, TUBA3C, TUBB3, TUBA1A, TUB, PIK3CG, TUBA3D, CREBBP, ITGB2, TUBB, GMNN, RARA, ABCB1, IL18
Column: medi-102-e33486-s001.txt--Unnamed_3

Genes (10): SAA1, CHAT, DBH, TUBB4B, ABCB1, MEFV, UPP2, VCL, DPP7, ABCG2
Column: medi-102-e33486-s001.txt--Unnamed_5

Genes (5): HDAC3, HDAC2, HDAC6, TUBB1, HDAC1
Column: medi-102-e33486-s001.txt--Unnamed_7

Genes (118): JUN, GMNN, CYP2B6, PAX8, PREP, KDM1A, BRD4, FBP1, AKR1B10, F10, AKT3, HRH2, CHRNB1, CYP2D6, DRD5, PIK3CA, AOC3, BDNF, UPP2, RORC, TUBA4A, MDM2, SLC5A2, CYP3A4, ABCG2, DPP7, CCR9, PLA2G2A, ALPL, TUBB1, KMO, CHAT, TUBA3E, MEFV, ATAD5, AR, ITGB5, PIK3R1, NTF3, TMIGD3, RARA, NQO2, HTR1B, CCKBR, TUBB2A, NRG1, GFAP, NFE2L2, TUBA3C, MAPKAPK2, NOX4, SLC2A4, GSK3B, HTR3A, ADK, SPHK2, CCNE1, TUBA3D, TUB, PGR, CYP2C19, TUBB4A, TUBB6, GLRA2, CREBBP, ITGA4, PTPN2, ABCB1, GLRA1, TUBB, CXCL8, CHRNG, VCL, HDAC3, ITGB2, WDR5, PDE4D, SAA1, TUBA1C, TUBB3, DBH, HDAC6, HDAC1, TUBB4B, CYP2C9, CHRNB4, CFTR, CDK2, PIK3CD, SCN3A, IL18, GRM2, SCD, GRIN1, TUBB2B, TUBA1A, ANPEP, SRI, IDO1, TUBA1B, CDC7, GRIN2B, TOP1, CAPN1, MAP2, KDM5C, CYP1A2, ROS1, MKNK1, GABRG2, TUBB8, PDE5A, FLT1, IMPDH1, AKR1B1, HDAC2, BCAT2, PIK3CG
Column: medi-102-e33486-s001.txt--Protein_targets

Genes (17): MEFV, FLT1, IL18, SAA1, CYP2C9, TUBA1C, ITGA4, RORC, PTPN2, ITGB2, CXCL8, MAPKAPK2, F10, CYP2B6, ABCB1, CYP2C19, NRG1
Column: medi-102-e33486.nxml--Gene_symbol
Caption: A total of **1**  Potential drug targets of COLC in the treatment of BSCXCL8SAA1ITGB2IL18ITGA4PTPN2F10CYP2C9NRG1CYP2B6MAPKAPK2CYP2C19TUBA1CMEFVFLT1RORCABCB1

Paper: PMC10082258
